Paper: PMC6884616
Gene lists read by software from the paper's tables and supplementary files (Rummagene). Names were converted to human gene symbols, whatever the organism studied; row order is not kept.

Column: 42003_2019_Article_685.nxml--Unnamed_0
Caption: TFB1M, TFB2M (mitochondrial transcription factors B1 and B2) are relevant in mitochondrial genes transcriptional activation**4**  Muscle differential expression analysis of key genes involved in mitochondrial biogenesisGene symbolsTFB1MTFB2MTFAMNRF1GABPAPRKAA1/AMPKMEF2AMEF2BMEF2CMEF2DPPARGC1A
Genes (10): GABPA MEF2A MEF2B MEF2C MEF2D NRF1 PPARGC1A TFAM TFB1M TFB2M
